Paper: PMC7109345
Source: Rummagene, which extracts columns of genes from supplementary tables. Genes are given as human symbols even where the study used another organism, and not in the table's order.

Column: HEP4-4-588.nxml--Soluble_ICP_pg_mL
Caption: including 10 stimulatory, seven inhibitory, and one dual functional ICPs, are summarized in Table **2**  Comparison of Plasma Levels of Soluble ICPs in HCs, Patients With AH, and HDCsHC (n = 34‐39)Stimulatory ICPsCD28CD40CD80CD86GITRGITRLICOSLIGHTTLR‐2Inhibitory ICPsCD160CTLA‐4HVEMLAG‐3PD‐1PD‐L1TIM‐3
Genes (10): TNFSF18, CD86, CD28, TNFSF14, CD80, ICOS, TNFRSF18, CD40, CD160, TNFRSF14

Column: HEP4-4-588-s006.docx-1-Supporting_Table_S2_Fold_changes_in_median_plasma_levels_of_soluble_ICPs_among_AH_HDC_and_HC_subjects_1
Caption: and prothrombin time were still higher in patients with AH than HDCs (Supporting Table **S1**)  Click here for additional data file
Genes (14): CD86, CD160, CD40, BTLA, TNFRSF14, CD80, TNFRSF18, CTLA4, TNFSF14, ICOS, CD28, TNFSF18, CD27, CD274

Column: HEP4-4-588-s006.docx-2-Variables
Caption: and prothrombin time were still higher in patients with AH than HDCs (Supporting Table **S1**)  Click here for additional data file
Genes (17): CD28, TLR2, TNFSF18, CD274, CRP, CD27, GPT, CD80, BTLA, ICOS, CTLA4, TNFRSF18, TNFRSF14, CD40, HAVCR2, CD160, TNFSF14
